Paper: PMC5928211
Source: Rummagene, which extracts columns of genes from supplementary tables. Genes are given as human symbols even where the study used another organism, and not in the table's order.

Column: fonc-08-00124.nxml--Gene_symbol
Caption: vitro studies suggest that HE4 promotes proliferation through its involvement in cell cycle regulation (**1**)  Summary of factors associated with human epididymis protein 4 (HE4) in epithelial ovarian cancer (EOC)(A) Cell proliferation and tumor growthAKTHIF1αERKCHUKGADD45AIL1ARPS6KA1HSPA1BDUSP1JUNDEGF/EGFRVEGFINS(B) Invasion, migration, and adhesionMMP-9MMP-2CTSBITGβ5SDC1COL1A1DAG1LAMB3LAMC2GREM1TNCSERPIND2LAMA3SERPIN D1ANXA2LAMB2MKN2(C) ChemoresistanceEGR1p38BCL2BAXMAPTSEPT3TUBB(D) Steroid biosynthesisFOXA2SQLEDHCR7NSDHL5-MCESR1
Genes (35): COL1A1, MMP2, CTSB, EGR1, BCL2, BAX, LAMC2, ANXA2, GREM1, ESR1, DAG1, CHUK, MAPT, LAMB2, IL1A, LAMB3, HSPA1B, VEGFA, SQLE, TNC, DUSP1, INS, FOXA2, RPS6KA1, DHCR7, NSDHL, LAMA3, GADD45A, MMP9, SEPTIN3, HIF1A, AKT1, TUBB, JUND, SDC1
